Gene lists read by software from the paper's tables and supplementary files (Rummagene). Names were converted to human gene symbols, whatever the organism studied; row order is not kept.

Genes (310): HP1BP3 DENND4C TCF25 ATP9B ETNK2 TRAPPC4 SLC26A11 NME3 SCRIB TSC2 ARB2A FLNB SNRPE UBE2J2 SFXN4 SEC24A SND1 ADAMTSL4 LSR PXN NIPA2 ATG4A ADISSP WDR81 F9 VMA21 PSMC3 SUMF2 LMO7 HSPBAP1 EPB41L1 SLC30A10 C6 PFKM PRG4 CARNMT1 SLC25A3 PSMC5 ATG5 MYD88 MAPK9 MINPP1 TRIT1 TFB1M ATM LRRFIP1 CCT8 KIAA1217 ERCC4 PPP2R5C USP9X STIM1 NDE1 NFS1 RPL13A MKNK1 MDH2 DVL3 WDR41 NRM VCP TBC1D15 LAMA2 PRKAA2 SNCG RPS21 PPIL3 FDPS MLKL GGCT AFP GRB7 PDE6D GNAS MOCS1 SMAP2 TMEM161A TNC ERBB2 PRXL2B DPAGT1 TUT7 FARS2 GKAP1 TPM3 PCYT2 HELZ DNAJC13 UBE2R2 AP1B1 MTRF1 PSMD1 WWP2 RTCA TIMM21 AMDHD2 GAS2L1 XPNPEP1 RPS10 ETV6 ABCB10 TEP1 MAP2K2 ZMYM4 CAST TSPAN6 ACTR3 DHCR7 DENND10 PSMD4 HSPE1 CZIB TTC19 CPVL DPP9 DLD RPLP1 RALGAPA1 ERBIN NR2C2 ACP2 FBXW2 STAT3 TMPRSS6 RPL28 SUGT1 FURIN RHOT2 NUBP1 NANS KCMF1 PSTPIP2 FBLN5 UBE2J1 ERCC1 PCCA CHCHD6 MFGE8 RPS9 PTPRK DIAPH1 HERC4 PHAF1 MST1 SEPHS1 PANK2 TBC1D4 BRD1 PPP1R12A AFDN LYRM4 SRBD1 PYCR3 CAMK2G CNPY2 FRMD8 PLEC ANKRD28 TTC7A HIKESHI NIPSNAP2 LTBP1 EMC8 ACP1 NCS1 NAPA ELOVL2 CD74 VEZT RHOT1 SRP19 GPNMB RTN3 TMEM62 LYPLA1 MCRS1 PPIP5K2 PDLIM7 SELENOF TTC21B RTN4 SYNE2 RBCK1 RPN2 OXSR1 MIEN1 YTHDC2 SUGCT ATE1 GFM1 ACACA GLOD4 ATP8B1 LAMC3 CD63 PDCD6 GMDS MTCH2 LYPLAL1 TARS1 ZC2HC1A SIRT6 SLC75A1 EML2 DIAPH2 ATP6V0A2 HMGN3 MACO1 UBR2 ITGB2 TINAGL1 CCT2 SLC25A1 ABLIM1 FLOT2 RPS16 RPL6 DLAT NUDT16L1 ENOPH1 OGA PEX5 GFM2 PLEKHA6 SHOC2 PARL ARMC1 PTPRF GAPVD1 ARHGEF7 ACOT9 EXOSC2 LAMA5 CLEC3B EPB41 SEC31A CD9 STAT2 SP100 BLOC1S6 NISCH ABCC1 CLPTM1 F12 WASHC3 MAVS TSR2 NPC2 RAPGEF1 SCML2 ENTPD1 RPL10 VAPA PNKD ACSM1 TMEM147 ALDH3A1 GALK2 ECH1 RPL18 MINDY1 SETD3 NGLY1 UPF3A RPL17 CAPNS1 COL5A1 RDH13 CORO1C ZC3HAV1L CRBN EIF2B3 CTNNA1 EPB41L5 USP4 RNF7 STRN NMT2 SNAP23 EML4 KIAA0319L MTRF1L FOXP1 MAPK7 MARCHF5 CDK5RAP3 CABIN1 AFG2A SPECC1 PLPP1 FILIP1L RPS3A LMCD1 NEK9 TWF1 COL5A3 NUDT19 UBE2K OTULIN IMMT PPCDC TUBB6 AP5M1 PLXNB2 MYH14 MICAL3 TOM1 AKR1C2 MTMR6 OSTC
Column: 41467_2023_41558_MOESM17_ESM.xlsx-a-gene_list-Tumor_nromal
Caption: these associations were not observable at the gene level (Fig. 6c and Supplementary Dataset **14**)  Supplemental Dataset 14

Genes (346): CRNKL1 BTAF1 SIRPA FGB MCMBP HNRNPD GDAP1 NUP98 IMP4 AAMP IWS1 UTP11 FN1 ZC3H14 TAX1BP3 MAEA SPTAN1 QPCTL FUBP3 LSM14A RAP1B TRIP10 PTPRE ZNF512B PAPOLA EIF4H PAXIP1 EIF4A1 MAPK3 GOLGB1 TRIR TRMT2A RBBP4 YIF1B DIMT1 CTSC GOLIM4 SERPINF1 PHF6 RTKN PIP4P1 MNAT1 CLTA RAB11FIP1 RNASEH2B EXOC6 ARFIP2 NUDCD2 MOV10 SERF2 PAXBP1 CHUK CHKA RABL6 SEPTIN9 UHRF2 RETREG2 SPAST RANBP2 RMP64 TRIO ANKZF1 RPRD2 COPZ1 XRN2 GGPS1 RAB5A TRA2A NUP205 TBC1D20 FNDC3B TMEM168 NDRG3 IREB2 MORF4L1 DNAJC2 ZYX DLGAP4 NEDD1 CDKAL1 ANK2 BRAF ZNF326 SMYD3 THBS1 FIP1L1 GPC3 ASNS ZC3H15 EXOSC10 ATG16L1 PIKFYVE LENG8 HDAC1 MADD RBBP5 DDX31 TRIM33 PFKFB3 GMIP HNRNPC CSTF3 TTC27 NOP14 ARHGEF11 PTK7 CNOT3 ARID1B CCT7 PPP6R3 ABCF3 ATP6V0D1 NFYC PDCD11 USP39 THOC5 RAB34 NPM1 WDR46 MBOAT7 CTCF SYS1 TBC1D10B CNPY3 SEH1L MAD1L1 ATXN3 TERF1 INTS8 ATP2A2 MMS19 KIF21A ERO1A MAP4K5 RNPS1 BRD8 COL21A1 MTHFD1L ITGAM METTL17 FBLN1 ZC3H7A FADS2 TACC1 ZMYM3 CCT5 ABCF1 PPIL2 TAF2 IGF2BP3 STK3 RPRD1B DPY30 MALT1 TAF8 RHEB TPST1 HAUS6 ATP6V0A1 TBC1D13 RAB28 RABGAP1L FBXO22 COPS3 C5orf22 VPS11 DHX57 MAPK14 SUN1 CNOT9 MCAM ARHGAP18 PTAR1 MED29 PPME1 SET RCL1 KCNAB2 ANP32E TMPO CD209 MAB21L4 STRBP MSI1 EIF2AK3 ZMYM2 PLEKHA5 NUMA1 POLE ANKLE2 CANX RALGAPB HEATR5B EIF4B TMEM181 CDV3 VSNL1 LAMB1 DHX33 POLR3C COG5 RUVBL2 RBM6 RFC1 BRI3BP SRPK2 URI1 EIF2D EIF3M CCNYL1 COMMD4 DKC1 MACROH2A1 PFDN5 SNRPD2 GOLPH3 TP53BP1 SYNRG NUFIP2 RIC8A NELFE SMC1A EGLN1 SRP14 ZC3H13 MFSD1 RIPK2 NCOA5 NUDT1 DDX49 RPA1 UPP1 BLOC1S5 CELF1 SLMAP MON2 TF SYNGR1 PADI4 TMX3 ADSL PPP4C SMPD4 TUBGCP2 INTS15 CD2AP VPS72 EPB42 EIF3B OGT MATR3 ASPH TTI1 VPS8 DROSHA MDN1 MAPKAP1 SRSF11 PAFAH1B1 NT5C2 PLIN3 LTN1 CETN3 AP5Z1 SUGP1 ALDH18A1 RCOR3 POLDIP3 U2SURP RRP12 MPZL1 THOC6 GART VPS26A CLASP1 FBXL20 STAG2 SMAP1 PTPN1 CTNNBL1 UTP14A KDM3A SART3 NPEPPS SRRT ASH2L MSTO1 PPP4R2 VPS18 CFDP1 MRFAP1 PTPN12 FCGR2A HNRNPAB GAK GANAB CLNS1A PLXDC2 TRIM47 SH3GL1 ETNK1 ESYT2 THOC7 GLG1 C1orf52 KHSRP DTNBP1 TUBB ELMO2 BSG FLT1 ARFRP1 PES1 GLMN GYG1 ANAPC5 FAF2 RIMOC1 KDELR3 ARFGAP3 SNW1 ARFGAP1 POFUT2 CUL3 RAPGEF6 WDR33 SLK MRPL11 EPB41L2 EHBP1L1 GOLGA3 STXBP5 PHF23 XRCC6 DPF2 TARBP2 GRAMD4 TNFAIP3 CAND1 TSG101 TCOF1 HMCES CSNK2B NSMCE2 BIN1 ARRB2
Column: 41467_2023_41558_MOESM17_ESM.xlsx-a-gene_list-Survival
Caption: these associations were not observable at the gene level (Fig. 6c and Supplementary Dataset **14**)  Supplemental Dataset 14

Genes (18): ZNF326 SUN1 POFUT2 QPCTL ETNK1 ERO1A FGB ARID1B COMMD4 SLK NUDCD2 FCGR2A MON2 TF FLT1 COPS3 LTN1 SH3GL1
Column: 41467_2023_41558_MOESM17_ESM.xlsx-a-gene_list-Overlap
Caption: these associations were not observable at the gene level (Fig. 6c and Supplementary Dataset **14**)  Supplemental Dataset 14

Genes (1804): FLOT1 RBM10 PSMC4 NSL1 BCAM GLRX3 RFC1 SSR4 COL1A1 SUGP2 SAFB RBM28 STRIP1 CUL3 HSD17B4 UTP18 USP19 FARSB VAPB SLC25A13 SCFD1 PPP2R1A INTS13 DFFA RAB12 RAB10 ALG1 CDC27 PACSIN2 POGLUT3 VASP VPS26C ACADSB COX11 SLX9 RIF1 SUCLG2 PSMA5 FHL2 DLG1 MED4 NME1 CLUH DNPH1 ASPH ELOC WASHC4 ATP6V1E1 ATIC PEX14 PNO1 PBXIP1 MYOM1 IBA57 NCAM1 PIH1D1 BIN1 RFC5 EMILIN2 FUBP1 SCOC PSMD12 PSMD9 ITGA5 COPG1 MCCC2 PPP5C PMPCA DARS1 DNAJB1 ADA VTA1 GLUD1 PTBP3 CWF19L1 HACL1 PSMD10 DTD1 POLR1E UBAP2 SPTLC2 GNL2 ARPC2 ENAH PSMB2 RIMOC1 TRMT6 THUMPD1 SNAP23 GNPAT DNMT1 MTX2 BCCIP PPP6R3 UPF2 APEH NUP93 PDCL3 UAP1L1 CDC42 DEK UBE2S CYP20A1 GSTO1 ARHGEF10 MAIP1 BTAF1 PES1 DLGAP4 RAB18 POLD3 PSMC2 PGM5 PCCB THOP1 ARPC5L IST1 BROX SURF6 XPNPEP1 C11orf58 EPB41L2 WDR77 RINT1 GFM1 IDH2 PDXDC1 LSM4 KHDRBS1 SNRPE TOMM34 FHL3 ARID1A SDHA DLD NSA2 FLAD1 SUPT5H XRCC4 LRRFIP1 UBE3A RNPEP TSFM PAAF1 TEX10 REEP6 CSNK2A2 CECR2 GOLGB1 CTNNB1 SF3B1 THUMPD3 GGA1 ALDH18A1 RBPJ LSG1 ECHDC3 EFTUD2 GAK ORC3 VRK1 CAND1 EIF4A1 MRPL47 RRP12 FKBP5 MRPS9 EIF3L CNDP2 RIC8A OSTC ANKFY1 TMED2 GRHPR NEDD1 ANKRD17 SARS2 USP7 GAMT STK26 TRIOBP PLEKHA7 CAST SF3A3 NASP LRRC40 NDUFA10 EED ETFB DBNL KYAT3 NEBL UBXN7 MTA3 PLPBP TLE3 SNTA1 ETF1 MBOAT7 MYOF NAGK KIDINS220 PCNP CSTF3 WDR82 LSM14B SREK1 PPA2 KDM3B MYEF2 PARN DCPH1 RBM25 EHMT2 PAXBP1 FKBP3 ARID3A CNN1 COX17 NT5C FBLIM1 DNAJC7 BKGD ADK ERCC2 CCNB1 NOP2 SRP14 MDN1 TUBB3 NARS2 BRD3 PRORP TXN NIP7 TRAPPC11 PPWD1 SMARCD3 PSMC6 TKFC FOCAD SLC25A10 CHMP5 DYNC1LI2 ATRX ADD1 ARHGEF11 SF1 SNW1 RAB1A HNRNPD GFM2 TSN CHMP7 COG5 PYCR2 TUBB TJP2 SERBP1 PPIH TRMT1L ALDH5A1 HUWE1 FXR1 PRP4K SRP68 PGD RPL17 DDX21 AK3 RPS3 MCU EIF4G2 RBFA SALL2 PFN2 DAP TBC1D13 SON RPA1 MPST TLN2 FDFT1 BAG6 CFDP1 HNRNPC MCMBP UBQLN1 WDR75 PANK4 COG4 USO1 DNM2 ARID2 P4HB PPME1 POGZ OGT NIF3L1 PPP2R5E AAAS SIRT1 RPS9 HSD17B10 ACTR3 ADD3 CCT4 HEBP2 WDR12 ARL1 USP13 STRBP THYN1 MAP4K4 GSTZ1 BZW2 PDHX KARS1 NAA25 GIPC1 CUX1 SEC63 SRRM2 ARFGAP1 NCKIPSD KTN1 HACD3 PMM2 IMMT JAGN1 ACADM SUGP1 PRKAR1A DNAJA1 LAMTOR2 STIP1 HMGCS1 NUP50 MTHFD2 TMED4 NDUFA2 EIF4E2 XPO4 CRAT CTCF TECR UACA QARS1 GTPBP1 MYO1B CORO1C HMGA2 KLHL4 PDIA6 DERA SRP9 RPF2 HIF1AN SELENOF ASL MALT1 MAVS PFDN4 POLR3B VPS33A RPL13A INTS10 SPTBN2 GARS1 QPRT FAF2 ECH1 ACSL1 EPRS1 BCAT1 DDB2 HNRNPM HMGCL SNRNP70 CTSB SEPHS1 P3H1 SART3 HARS2 HSDL2 SEPTIN7 SAP30BP TTI1 USP10 RABL6 COG3 PDLIM3 ZC3HAV1 CPSF7 ACAD9 MRM3 SLC25A12 CALB2 NCAPG RNMT ZW10 ILKAP POLD1 TRIP13 NDUFAF7 DHCR7 ANXA5 DYNC1I2 YES1 CHD8 NECAP2 LMNA NAA15 DDX3X UBE4B RCOR2 BID NXN OGA POLA2 RCSD1 DCTN3 TPM3 EPPK1 ITPR3 DNMT3B DPYSL3 LPP GNA13 USP47 PSPC1 TBC1D23 FKBP1A ATP2B1 ARL2 DLST SLTM ASPSCR1 POGLUT2 POLDIP3 ERLIN2 NPEPPS RETREG3 PAXIP1 CNN3 RRM1 PSIP1 PDCD6IP ADSS2 DIAPH1 MIPEP USP11 CBR1 WDR5 CPSF2 HDGF NDUFB7 U2SURP AASS ACOT9 WDR6 AK1 CTH ANAPC1 TRIM55 KPNA1 THY1 IDH3A NCOA5 UCHL5 ERLIN1 ENO1 PRPSAP1 MCM3 CASP3 HCFC1 EXOSC10 PLCD1 CD9 FKBP10 TNPO1 IVD ABCF1 FBXO21 PPP1CA GTPBP10 GART DPY30 NPTN OSTF1 YLPM1 ACTR10 AP1M2 RPL3 EML4 AIMP2 LRWD1 EOMES ADSL DBN1 CTDP1 MPDZ MICALL1 IGF1R COMMD9 NAP1L1 ARHGEF16 C1GALT1 KLHL7 CCAR2 FADS1 DROSHA MRPL11 ITGAV MRPS18B EXOSC3 MYOZ2 MYLK3 HNRNPA3 NAXE PITRM1 NUP88 EIF3J ESYT2 VPS4B RAB4A LSS VPS8 CDK1 PGRMC1 UBA2 ERO1A RAD23B RPL31 WAC DPF2 RAB13 NDUFA11 PCMT1 CALU SIRAL1 GCLC HEXB EIF2AK2 SPTBN1 TMOD1 TMED5 MTA1 DDX6 RBM5 CNOT9 ATG3 SAE1 OAT SKP1 AHCY CMPK1 ANK2 HADH ARFGAP2 CAPNS1 CASK TRIR PLCG1 THOC5 DNPEP LDB3 GBA1 LUC7L3 DCTN2 EIF3I AGL XXYLT1 TACC3 SRSF5 ABHD10 GALNT2 DESI2 ANXA11 LZIC DBT ATP5F1C CWC22 FUBP3 MCM7 SSR1 CAPZA1 SET GOPC NSFL1C SPG7 PSMA1 VAV2 ZC3HC1 ACOX3 IDH3G GOT2 ARCN1 STX3 PFN1 STXBP4 AAK1 CPD HELLS TNNT2 COPS3 WDR45B ABI1 RTN4 TNPO3 RPL10A DCD TUT1 U2AF2 NHLRC2 PDS5B PSMB6 ANKHD1 GNAI2 MAN2A1 LARS1 COG7 LAMB1 MYCBP2 PPP1R8 FIP1L1 PHIP ITGB5 MAP1B AHSA1 ATPAF1 PPP1R7 TIMM9 P4HA2 ECI2 DKC1 EXOSC2 HNRNPA1 CDC73 NDUFS1 ACP2 IGF2BP2 SEL1L POLR3C ITGB1 HNRNPH1 NDUFA12 REPS1 EPHA2 PSMD1 ATP6V0A2 RSF1 CKB IWS1 SAP18 IGFBP2 GALNT7 RPA2 TSG101 TBC1D4 EPHB2 MSI1 SETD3 AGO2 PDK1 CAD SMC1A DDX46 CAMSAP1 ACADVL MYO18A ATP2C1 MAP3K7 SLC25A24 NAPG ACTL6A EIF6 PPP6C SRBD1 CEP170 MAP2K1 MAD1L1 LRRC1 SF3B2 NQO2 SCAF4 ELOB GTF3C4 DDX39A EEF1D VPS28 CHTF18 NIPBL ME2 RBM14 RBM47 PRPF3 APP PML GATAD2A USP39 PCID2 CAP2 HNRNPU UBR5 PRPS1 TOM1 FAHD1 MXRA7 NLE1 PEA15 PCM1 UBXN1 PTPRA HSPE1 PTPN2 STXBP2 HEATR3 FNDC3B THRAP3 PSMD6 GALM QKI TPRKB MVD NEXN CHAF1B PPP2R5D AACS PPP2R2A NUP155 PAICS SEPTIN10 SYNCRIP SDCBP RPRD2 BZW1 TPI1 NUP205 NME4 ATP2A2 NUP214 RPS10 PRRC2C PRPF4 EPS15L1 REEP5 YKT6 CCT8 TPP2 PPIL3 CAPN2 NCAPH MOV10 MRI1 HNRNPA2B1 AHCYL1 EMC2 PGM1 DHX29 RRAS2 MAPK14 HSPH1 PSMD4 NUP43 CELF1 CPSF3 SCARB2 PDPR BAX FREM2 NUP98 NUBP1 SALL4 CRELD2 GINS3 SLK FKBP9 AFG3L2 ANXA4 BRD8 NAGLU ABCC1 PFKL HNRNPK UPF1 DECR1 MED1 TCERG1 PPP1R21 TXNDC5 SKIC8 SEPTIN8 NCAPD3 RAB6A PBX1 PSMF1 WAPL FCF1 ACTN2 KHSRP TIMCC SEC22B MAPKAPK2 SERPINB1 NME3 SMPDL3B POLA1 PSME2 PKM SEPTIN9 GM2A LNPK NAE1 DYNC1LI1 SNX1 CDK13 CLASP2 NSUN2 CPT1A VPS53 PYCR1 XPC EHD3 PTPRF ALG5 FTSJ3 AP3M1 PLRG1 ZC3H7B PTMS TJP1 GLS AFG2A HSD17B12 PACS1 OLA1 NECTIN2 DNAJC21 ZFAND6 DSP PPFIA1 EPB41L3 EMG1 DARS2 PDZD11 PLBD2 HOMER1 CNOT10 CTPS1 HDLBP CACYBP GBF1 CYB5R2 HK1 MRPL48 STX8 RHOT2 VBP1 LTA4H TRA2A PLS3 KDM1A GORASP2 CTNND1 MRPL58 CDK5RAP3 PRKCA OS9 NDUFS2 C1orf198 PREP SLC38A2 IQGAP2 PIK3C3 PRMT5 BCLAF1 NDUFV3 ANXA6 SRPK2 SMARCC2 SRP72 OXSR1 NHP2 PCYT2 CDH1 RBPMS ACO2 MYL9 YAP1 LARP7 SSRP1 NUDC WLS HSPBP1 TRAP1 PSMD2 ATXN2L MRPL15 PUF60 RAP1B NDUFB6 SEC13 HIBADH SCRN1 AP3D1 PC PAK1 PSAT1 VIRMA FH PHGDH PGM2 GPS1 AKR1B1 ELAPOR2 PHPT1 LMNB1 WBP2 PRPF6 CD276 DNAJC3 ACSF2 ANK3 AGRN UQCRB PGGT1B MAU2 PYCR3 TSLIG3A TRAPPC8 PGM3 HS2ST1 QNG1 PRKDC SH3GL1 ACLY RCL1 ALDH4A1 MANBA ARHGAP42 AKAP13 ABLIM1 RPS19 SH3BGRL CRIP2 TFAM MDH2 NOL11 UNC45A SMC2 SEH1L RAE1 TRMT112 PTBP2 FN1 RPRD1A FLII ITSN1 RUVBL2 MTOR HDHD2 SH3PXD2B EPB41L5 HNRNPH3 PFAS PIGT PRCC GGPS1 SRSF1 RNPS1 ALDH2 GGCT ARFIP1 TUBGCP3 TMEM165 RAD23A CSE1L CCT5 P4HA1 PHB1 VCAN ADAM17 MTFR1L RNGTT SACM1L SNRPD1 BAG2 EARS2 SLC25A1 MPI DNAJB11 NUDCD2 RANBP3 STAM LDHB NAA35 PTGES2 FBLN1 ADI1 BSG PIN4 HOOK1 MORF4L1 AK4 PPIF HSPA8 ARL6IP1 TTC19 ARMC1 POP1 XTBD1 LAMTOR4 CAB39 MYL4 FADS2 TRA2B AKR1A1 CRYAB TMX3 RAVER1 SPC24 HAGH PEPD RPS3A TUFM MSH2 FDPS UQCR10 CTTN TNRC6B FAM114A2 TGM2 SH3GLB1 INF2 SEC62 MRPL21 PSMC3 APMAP SCFD2 YWHAB NUCB2 AGO1 EIF2B3 PRPSAP2 CYB5A MATR3 HNRNPL TARS1 RPS16 CNPY2 EZR NEK9 PABPC4 MTR CIRBP LARP4 ZNF532 SORT1 NFU1 CLTA XPR1 MBD1 B4GALT1 GANAB CPVL MCAM EIF4A3 GATM CLASP1 BDH2 PTPA DHX16 WDR11 WDR33 DNAAF5 PXDN SRRM1 MRPS18A NOL10 CALD1 SLC25A11 EXD2 CTNNA1 CYFIP1 PPP4C NUDT1 CD2AP PSMD13 EPS15 AFDN YTHDC2 CC2D1A TP53BP1 PSME4 HNRNPAB ARPC1A AP1B1 AP3B1 CUL2 SEC24D ESD OPA1 EHBP1 DYNLT1 NUMA1 RANBP1 AIF1L TMX2 EIF4B PRKCI MRE11 BIRC6 GMPR2 SLC25A3 CREBBP KIF2C EMC1 CAPZB RFTN1 FBN2 NAA10 ACSS3 ILK RRP1 KIF23 NT5C2 ASNS CERT1 CORO7 LRP2 CLINT1 PRKACA SRM TPD52L2 EDC3 GAPDH ISOC2 PRKRA PSMB5 PSME3 UTP15 EPB41 SAFB2 COPZ1 PUS7 LLGL2 TXLNA BPTF MAP2K2 PAK4 GSR UTP6 RNF40 TMEM97 OCLN FLOT2 PDHA1 DAP3 RPL18 SRRT PRDX3 CRYZ RANGAP1 MAP2K6 PRKAR2B CHP1 IMPDH2 CANX CDV3 ETFA PSMC5 EXOSC7 ASAH1 INS ARMC8 UGP2 CRK STAT3 PON2 MRPL37 ISYNA1 ADPRHL1 CARMIL1 ADD2 VPS13C PGLS UGCG WASHC5 PMS2 CNOT1 PELP1 STRAP GRB2 PITPNB LRBA ATF7IP PREB SVIL AKAP12 EIF2B5 DNM1L MRPS5 DICER1 RPN2 BMS1 CCT2 ESRP1 TPT1 PSME1 POLR2B LDB1 DDX42 SHMT1 PROM1 METAP2 RAP1GDS1 DYNLRB1 DNAJC11 HECTD1 ALDH7A1 RALGAPB PDS5A EIF2B4 SFXN1 DSG2 PPP2R1B ELMOD2 EXOSC8 METAP1 SDF4 WDR18 EIF3M DDX52 PGRMC2 CNN2 KLC4 POLR2E EEFSEC CNOT12 RANBP2 GMDS RBM34 LAMA5 CPOX ADAR WARS1 ABCB7 HSPB7 MIA3 DIS3 NRP1 MTMR14 GCSH GTF3C5 ATE1 TRMT1 WDR46 RSU1 NNT LUC7L SCAMP3 DRG2 HSP90AB1 CCT3 FDXR AARS2 MTX1 IDH3B DPM1 DHRS7 TCEA1 TRIM24 NUCKS1 NUP160 SEC24B NUDT5 MTDH HK2 METTL3 COPG2 EPHX1 FERMT2 TOP3A TXNRD1 MIOS RFC3 RPL6 ADAM10 UCHL3 RPL7 CYP51A1 MSH6 DNAJC10 GSTK1 RFC2 CDC16 ALDH16A1 ANO6 IDE GLG1 GIT2 PGAM1 ANXA2 ACAT1 ALDH9A1 ILF3 MYO1D SDR39U1 NUP54 SHMT2 ACOX1 PPIA FLNC RAN PDLIM1 CA2 MYO6 KNTC1 SEC16A API5 WDHD1 TMEM214 PRMT1 PBDC1 TUBGCP2 PPIG GLOD4 FAM120A PDCD5 MLH1 TLK1 SMNDC1 HAUS4 TIMM50 SLIRP EIF2A DNAJA3 DHX37 ELAC2 ENO3 ASH2L GNB1 EMD GSK3B OSBPL9 MARS1 PARG MICOS13 PUDP VAC14 WNK1 SRA1 ECI1 SND1 AMT WIZ USP24 ATXN2 ITGA7 POR SKIC2 MLEC EIF3E RBMX COPS4 CIAPIN1 SH3BGRL2 NTMT1 NRP2 RMDN1 ANKS1A RBBP9 TBCE TBC1D15 LPCAT1 SPTB ARHGAP17 RRP15 YBX3 PRDX5 MMS19 SLC7A1 SWAP70 PSPH FANCI AP2B1 PLCB3 PTPN13 UNC45B MRPL4 ITGB1BP2 SEC23B MEST FNBP1L FASTKD4 COPS8 DTYMK NUP35 STUB1 SDAD1 TOMM40 RBM6 MDK CTSC NT5DC2 ARHGDIA KIF5B MRPL39 NUP58 EMC3 BACC1 STAU2 NUP153 CCDC134 ERAP1 NVL ACP1 FSTL1 MYL6 HNRNPR JPT1 UTP25 MID1 SMCHD1 SMYD1 SEC23A DHRS7B OGFOD1 CHORDC1 OGDH CRBN IGSF3 CDH2 INTS7 AGPS NRF1 NOLC1 SMC4 CSNK1A1 ADPRS ALCAM TCOF1 PFDN5 PCBP2 IARS1 NACA HARS1 NT5DC1 DCTN4 IVNS1ABP TBCA DPPA4 INTS8 GTF2I EXOSC9 UGGT1 UBAP2L SPATS2L OCIAD1 DCTN1 LRPPRC DNAJC2 ACAT2 SLC1A5 LCMT1 BTF3 NXF1 ARMC10 LARP1 ZWILCH ZC2HC1A LSM14A PRKAR2A NIPSNAP2 VDAC3 YWHAE RUVBL1 ALPL PLAA IGF2BP3 TXNDC9 ERAL1 SPTAN1 NCLN ELP1 PFKM MAP3K20 SRI DDX49 MKI67 DPP9 PAFAH1B2 FANCD2 SNRPD2 PPT1 PARD3 YARS1 LYPLA2 SEPTIN11 ODR4 HYPK NONO PAWR VPS16 VPS35 ZC3H15 ENDOG LYPLA1 HRC RAB5B HP1BP3 EXOC6B EFL1 TKT MRPL43 MRPS35 MAP2K4 TFRC NAPA CHTOP RPP40 LENG8 PHB2 RBM27 F11R PKN2 VAPA AP2A2 UTP4 DLAT DIABLO ATP1A1 ATP6V1H ELP2 HDAC1 PCBD1 SART1 PFKP GTPBP4 G3BP2 RNF2 SRSF11 CYRIB CHCHD3 TF PITPNA NBAS SYNPO2L INTS1 RDH11 URB2 CTNNBL1 SETDB1 M6PR VARS1 KIF5C ALDH6A1 COPS7B KIFC1 VWA5A MYBBP1A NANS ARSL ANAPC7 TXLNG UBE2K RO60 RBP1 PCK2 NRDC BCAT2 WTAP EIF3B ALDH3A2 NTPCR VPS45 THOC3 ATXN10 LIMA1 BCKDHB ATG7 GLMN DDX47 EIF3K GLYR1 TK1 PPP4R3A PSMC1 EIF4G1 LDHA PDHB ENOPH1 SCYL1 WDR74 RBBP5 ROR1 GGH HIBCH NRBP1 NCBP1 PRKCSH PMVK TPM4 RRBP1 FAM114A1 TUBA4A RPLP1 ATAD3B COL18A1 RDX NELFE ZNF185 ATP6V0D1 AIP GSTCD GRSF1 TRIP10 TCP1 LYN FUS IMPA1 VCP SLC8A1 SSBP1 ATP5F1A COL5A1 XRCC6 UBE2I CAP1 ZMYM3 HYOU1 GPI TIAL1 PAIP1 PRPF40A VDAC2 SERPINB6 RPAP3 VPS29 DCTD NUDCD1 CCT7 PDCD11 PMPCB FAM91A1 PAFAH1B3 SELENBP1 LONP1 ERLEC1 NDUFA5 MYL7 ACAP2 MB SH3KBP1 STOML2 BCL7C EIF4ENIF1 MDH1 ACTN1 NFYC SMS ECPAS VPS26A TGOLN2 WASF2 XPO1 EEF1E1 SUPV3L1 WDR1 DUT GPT2 PTGES3 DHFR SNX6 COLGALT1 RNF25 SGPL1 CCT6A NOP9 PCCA UGDH RBM26 CASP6 ATP5PD PPP1R12A L2HGDH PRCP UTRN STMN1 SUGT1 FKBP4 RPRD1B RCN3 FTO APRT TXNL4A HACL2 AHNAK LASP1 SMARCAD1 INPPL1 FHL1 OXCT1 NCSTN IGF2BP1 NAPRT PTGR1 TFB1M NPM1 KPNB1 DOCK7 CTBP1 PI4KA TRAPPC3 ELP3 PLOD2 TOP2A PSMA6 SMU1 NDUFB9 HDHD5 HMGA1 PIK3C2A PFDN2 ATAD1 COPB2 ETHE1 BRD4 DDX50 CXADR TAF15 FRAS1 SFPQ RPL15 COPE NOC3L UBA3 STAT1 MACROH2A1 C12orf57 VPS33B MTCH1 LIG3 ARPC4 PLEC ERC1 VSNL1 GCDH MAN2B1 PRKAG1 ACAA1 PWP1 STT3A TPM1 HADHB ADISSP BSDC1 POFUT1 ADRM1 RPL28 PSMD5 ARAP1 ARHGEF7 MEMO1 SLC4A7 GDI2 CAPG NDRG2 CWC27 TAF8 PDIA4 BAZ1A SMARCA4 MRC2 ACAD8 THOC6 MFGE8 HMBS SMPD4 CSNK2B PTK7 SERPINB9 CD46 MIX23 UBE2L3 SRP54 CNBP PSMA4 USP5 SMARCB1 MSI2 ACTN4 ATL3 RBM39 UTP14A TXNL1 GLB1 DNAJC13 FNDC3A CDCA2 PDCD10 RPL13 PICALM
Column: 41467_2023_41558_MOESM19_ESM.xlsx-Figure_3f-iPSC
Caption: Source Data

Genes (1887): GLYAT NPL GNA13 SEC63 PTGES2 SLC25A11 PNPO NFU1 ARL8A SLC25A13 NASP MRPL37 ARHGDIA P4HB GOPC ASPH PPP1CA FKBP4 PRKRA ATP1A1 PIH1D1 DENND10 TSLIG3C PYCR3 EXOSC7 ETFB PSMC2 PBLD SEPTIN11 STX17 SLC27A5 SAE1 SWAP70 VPS35 GGT7 RBM28 NDRG2 PAFAH1B2 CCT8 GPX4 TEX2 NUP205 USP16 FAHD2A TRIP4 FXN PTBP1 TIAL1 TXNRD1 PGRMC2 ATP6V1E1 GCSH DECR1 IMPA1 AP2S1 OTC UGDH ME2 SRM ASL AKR1B10 TMEM97 PLEKHO2 HIBADH TAP2 SNX9 MRPL45 TCOF1 MTDH TMEM70 NDUFAF7 PLEKHA7 VPS53 VPS4B NHLRC2 DNAJC1 CRYL1 ASPN CSNK2A2 DBN1 DHODH MTTP ITCH PTDSS1 ASPDH PCMT1 CAND1 IMMT PAFAH2 KHK OGDHL RAB6A GYS2 QKI RTN4IP1 TTPA VPS13C KYNU ARPC4 GCLM RAPH1 PSIP1 FMC1 UCHL5 PTGR3 PRKDC PRDX3 CKB SRSF1 YWHAB MEMO1 EPHX2 SPATS2L PEX6 NIPSNAP3A CEACAM1 RPL13A HEATR5B EPS15L1 RAB12 CA1 MAN1A1 VDAC2 PCCB GART ATL3 CPOX MGLL PACSIN2 LDHD PIPOX MAOA PDXDC1 GSTZ1 ELOVL5 OCLN CUL4B BCAT2 STT3B EIF3B RMC1 PCIF1 DERL1 PPP2R5E DHX16 EIF4G1 P3H1 TXLNA ACAD8 NBAS ARL1 PPA2 NUDCD1 PSMB5 KTN1 ISOC2 NUP214 CSNK2B TSFM STAT5B SCAMP3 ALDH18A1 AP3D1 BZW2 ST6GAL1 BCKDHB YTHDC2 SHTN1 ALDH7A1 GAK PGAM1 PPP2R1A YARS1 DNAJA3 AFG3L2 SSBP1 STK4 ACAT2 MAN2A1 KDM1A ACTN4 ABHD14B DOCK2 COX11 WDR12 FAM114A1 BID MRPS9 RPL28 RDH11 EIF2B4 SEPTIN8 NELFE HMGCS2 TBC1D5 PON2 MAOB FASTKD4 CRIP2 RPL15 RMDN1 LYRM4 MAT2B CSTF3 FAM120A USP24 SRSF5 DNAJB11 CDC50A SERPINA7 LARP7 ITGAM LASP1 PITHD1 TTC4 GBP1 TPP2 H6PD ETHE1 SUPV3L1 SRP9 HDAC1 HSD17B6 NT5C PGM2 ATL2 TBC1D15 OAT TMLHE PHKB MSH6 IFI16 SUPT5H GLYCTK GFM2 TSG101 ETFDH NT5DC1 MATR3 STK38L ACLY WASHC2A WDR70 CD2AP POP1 LLGL2 GIPC1 STX16 CTDP1 ATP2B4 PKLR NT5C2 NUDCD3 ENO3 POLDIP3 SF1 PSMC6 XPO1 DARS1 SYNRG PIK3AP1 AGPS MRPS35 RUVBL1 PSMD4 DOCK7 FGB HMBS AFDN EIF3M UBR5 ACOT9 FKBP11 LRRFIP1 GOLGB1 METTL3 SLC30A7 RARS2 COLGALT1 VSNL1 DHX29 ATAD3A GALNT2 RPL6 RPS16 UQCRB MRPL47 MIA3 ABCC2 CASP1 UTRN NMNAT1 PPFIA1 ERGIC1 MGST1 RANGAP1 EXOSC10 GOSR2 SEPTIN7 TAOK3 THBS1 TMED5 DEK DSTN ALDH2 KNG1 USP10 COG5 AMACR POGLUT3 WDR81 SLC25A3 HP SCARB1 TSTD1 ITGA6 EMC3 SLC25A1 COPG1 DERA CAPN2 RCC1L SCFD1 NAPG SET TIPRL RFC5 ETF1 ANXA6 NUFIP2 NEDD4L CRYZ MLEC PLXNB2 VPS18 SORBS2 NDUFS7 GLB1 RGN NUDT6 STXBP2 SMS LCLAT1 PPME1 LIMA1 APMAP RUVBL2 SEPTIN9 STAMBP SYNJ2BP THOC3 DNAJC2 CYP20A1 PFKFB2 ACBD5 AOX1 BSG STX6 CARM1 LPCAT1 AHSA1 GDA CCT5 ELP3 PRKAR2A NUP88 MAD1L1 STX18 TPT1 CCT6A PCBD1 USP7 ADSL GANAB TNPO3 RAB4A NF1 HARS1 ELOC NPLOC4 NUP35 SLK KDM3B TNS1 NAGLU NT5C3A ACADM PDPK1 HSPE1 PGLS COPG2 CAPNS1 EXOSC2 NCK1 AMT FKBP5 PDS5B FLAD1 ALDH8A1 UBXN7 PTMS PPT1 TRIM47 ACP2 DPP9 RPRD1B TDRKH CCM2 LSM4 DYNC1LI1 TNS3 ENTPD5 VAPB CIAPIN1 NUP153 CHID1 F11 BAIAP2 PARP14 ANXA11 SLC4A2 RBM10 TKFC GATM AKR1A1 EXOC1 CEMIP2 CD46 IQGAP2 ARFGAP2 BHMT2 SNX27 ITIH1 AAMP NUP160 ACSL5 NDUFA12 DFFA TPM3 DNAJC11 ANAPC1 UGT2B4 MPI AKR1B1 LSG1 KMO DIS3 MOV10 ETFA PCTP ATP11C TAF15 NAA10 NUDCD2 CYRIB TUFM LRRC40 SQSTM1 ATG7 OS9 BAG2 ENAH ECHDC2 RO60 PSME1 ABCB10 TFB2M DNAJB1 APAF1 VAV2 DIAPH1 ANO6 IGLL5 XPNPEP1 WASHC5 FPGT TRMT1 REEP5 ATP5F1C MICAL1 CALD1 NXF1 PHPT1 CCDC50 PGM1 BZW1 PSMD6 RPAP3 WASF2 MTM1 SLCO2B1 PSMB2 DDX39A LSP1 THUMPD3 PCYT2 WDR48 ROCK2 BCAM PANK4 PDIA4 CCT7 SEPHS1 AFM TXNDC5 RBBP9 TPI1 XDH CLPB SYNCRIP PRCP DGLUCY DCTN1 HNRNPR CDC42 RMDN2 APPL1 SNX5 VPS37A GAPDH SERPINB9 PIP4P1 MRPL9 GRHPR TYMP VCP KIF13B TIMMDC1 PSME4 RBBP5 ACOT8 PNPT1 IAH1 NSFL1C SRRM1 PPIF AOC3 INTS7 MRPL11 DHRS7 RBKS COX7A2L ECHDC3 APPL2 PSMD12 EMC2 HAAO SERPINF2 LMAN2L PSMD2 WDR11 PUS7 DYNC1LI2 APOA1 PRKCA F5 ATP6V0A1 PTPN11 MAP2K6 GTF2I C4BPB PDPR YAP1 SLC1A4 CFL2 IVD RANBP2 KIF5B RPLP1 NDUFA2 COPS7B CLNS1A LMF1 TPD52 LSS HS1BP3 ILF3 NARS1 ITGB1 THY1 DNAJC3 MAVS MTCH2 EIF4A1 POGLUT2 PLRG1 DERL2 LGALS4 NONO ATE1 GHDC GDI2 PRKAB2 ERLEC1 FN3K SPTBN1 PPM1B HNRNPUL1 PFDN2 PDCD10 MECP2 BDH2 COPS3 SERPINB1 CHMP5 CD74 CWF19L1 FAM185A FMO5 CPT1A RANBP1 AP2A2 NAPA JAGN1 PCDH1 UBE4B LACTB ASGR2 CDV3 HECTD1 AKR1C2 GCLC GSN CAMSAP3 SRRT CPPED1 VPS39 TFAM HNRNPL VPS33A PPIL3 PITRM1 RELA MAP2K4 FKBP15 EZR FDXR STX4 QRSL1 TP53I3 GLYR1 PCK1 NCKIPSD MTSS1 GPHN TOMM34 DNAAF5 HNRNPU LRPPRC SART3 SEC22B C1S PDLIM3 AP2B1 HK3 SRSF11 RALGAPB LIG3 F12 ARPC2 ADRM1 TMED4 GBA1 EEF1D DCTD MRPL4 FBXL18 WAPL TRIR PPP2R2A CLPTM1 PHB1 EHBP1 ACTR1B FERMT2 IDH2 MRPL2 MTOR POFUT1 RMDN3 LRSAM1 LMNA NIF3L1 HNRNPLL MECR RPL3 RPA1 GOT2 PDHX RAB10 PRKCI ARHGEF11 COQ7 ENPEP NIPSNAP2 EIF4E ARCN1 WDR77 MVP LPP KLKB1 LPGAT1 PRKAG1 LNPK APRT DCTN2 PPP6C FHL1 EMC1 NUP98 BUD31 ARMC1 PRP4K CORO7 SLC43A1 SPRYD7 DMAC2L RTCA EIPR1 SSR4 AP1B1 FKBP3 LDHB ADAM10 SEC14L2 MCM7 ASGR1 AARS2 TRAPPC11 PECR WASHC4 MSI2 ATIC GTPBP1 TIMM50 PDK2 MFN1 HIBCH MROH1 SKIC8 TIMM9 DYNC1I2 GPN1 YKT6 MCFD2 HSPA4L CNDP2 MDN1 GAMT SDR39U1 SOD2 DLG1 MMAA UBA7 DNAJA1 QNG1 RPL7 TBC1D13 SPNS1 TCERG1 QARS1 MPST AIF1 TFR2 M6PR RTF2 LAMB1 APIP PDHB ABCC3 AFTPH SLC25A10 PLS3 FUOM NCEH1 CPT2 ALG5 PUF60 TCAF1 CSE1L GNB1 SAT2 STX8 CAD SMARCC2 AK3 DHRS7B CORO1A RFTN1 ASPSCR1 VCAM1 F11R XRCC6 PML HNRNPK STAT2 PWP1 SLC2A2 EIF2B3 SLC27A2 USP5 FKBP1A CDC16 PRORP CCDC90B NUDT5 ACSM2A MYO6 HP1BP3 ABCB4 ITGB2 ARHGAP18 FKBP2 TUBA4A TCP1 ARPC5 AGL PAH PMM2 RBM25 GK PTPRF MIX23 SFXN1 AK1 SSH3 L3HYPDH ESD MTCH1 CC2D1A DDX60 HACL2 HSD17B12 SGPL1 DDX42 POLR2B AIP DNM2 MTIF2 PKM TP53BP1 PCCA PHYH PSMD13 SCAMP1 STAM ALG1 ENOSF1 ITIH4 IFI35 IDI1 USP39 ASCC2 INPP5D MYL9 QDPR UCHL3 PSMC1 NOSIP FRMD8 AMPD2 REPS1 ARSA ACSS1 TF VPS26B HMGCS1 PPP1R8 SCYL2 OLA1 CTPS1 APEH AKR7A3 EML4 HEXB VPS33B GALK2 THOC6 UFD1 STOML2 PRPS1 APOOL ILKAP MAP2K2 PFKP TMEM245 MEPCE YLPM1 MYO1D DOCK8 ACADSB CCDC134 ACAT1 GARS1 GNPAT MACROH2A1 EML3 TRADD EPB41 MDH2 HCFC1 SND1 FIP1L1 PTPRJ ACSL1 NDUFA10 UBAP2L TRAP1 STRN3 SERBP1 RAP1B PLEKHA6 PRDX5 KHDRBS1 AP3B1 VPS28 GSDME RAB17 NAPRT HACL1 TBCB PLCB3 LIMD1 PSMA1 PRPF40A CYP2C8 TPD52L2 AIMP2 DTYMK NBN NDUFB7 COPRS GALM RRM2B NOP2 NUDT16 RPF2 DDAH1 VASP HSPH1 MVK NDUFB8 BAG6 PSME3 CTR9 NT5E MRPL48 TKT ALDH5A1 SLC27A3 CERT1 COMMD9 COG3 MAN2B1 SEC11C NUCB2 TSLIG3A THTPA ADSS2 ADISSP UAP1 PRPF6 COPA CCT4 CELF1 WDR91 CLTA DTD1 DGAT1 ELP2 MYLK CPD HSP90AB1 NNT ALDH4A1 TUT7 ATP2B1 PDIA6 XRN1 EIF2B5 RALGPS2 PHKA2 RPL11 C6 NDRG3 APOL3 VIRMA EGLN1 COL6A2 CASK DEPTOR TBC1D17 AKAP13 CDH2 NRBP1 EFL1 OXR1 CD40 TRAPPC12 ACTR3 PPP4C FERMT3 RBM26 NOL3 HDLBP PAK1 ADPRS PPIA ACSM5 TRIOBP PSMA4 IBA57 NGEF RRP8 CFDP1 FBLIM1 HYOU1 SH3KBP1 MRPS18B GNE PKN2 ARFIP1 HSPA8 DCTN4 ITPR2 SVIL MARS1 EARS2 EIF4G2 LYPLA1 ERO1A DDX46 UBQLN4 MAPK14 VPS26A RIC8A PLOD2 CNBP GIMAP8 TOM1 MCMBP CRK ABHD6 NID2 SNTB1 PSPH PGAM5 EXOC2 COG8 WDR44 ITGA5 TAP1 U2SURP TRAPPC8 ELP1 MTX2 THOC5 TAPT1 CZIB ERAP2 OGDH MAP1B GOLIM4 LIN7A GGT5 RPRD2 HDAC6 SNRPE PMVK SHMT1 FTSJ3 ALDH6A1 GPS1 PLBD2 NDUFA5 STAB1 CLUH SPAG9 FMNL1 SDF4 USP19 ADD3 GSTK1 HTRA2 KYAT1 MGMT CMPK1 POR ARFGAP1 OPA1 VPS52 HNRNPA3 RANBP3 ACSF2 UBQLN1 VTA1 BCS1L ATP5PD FUCA1 CARS1 GPT2 THBS2 ZC3H15 VDAC3 TGOLN2 CDC42BPB NADK2 MRPL21 ITGAX STRAP TSN FARSB PSMD10 NANS CD163 ZC3HAV1 TGM2 UACA TMEM192 COPB2 AHNAK EPRS1 NFS1 GBF1 CTBP1 EIF3J MSH2 CANX GMDS ARHGAP17 SF3A3 PRPF4 CAPZB P4HA1 GRB2 CD276 DMGDH PLIN3 LMNB1 ROBO1 HM13 LARS1 NUP43 TBC1D23 UBXN1 WNK1 RUSF1 FHL2 NOS1AP PPP2R1B PDZK1 PRPSAP1 MSMO1 XPO4 RPS21 TBCE VPS11 RDH16 STK24 PC GLTP CHPT1 ACOX3 EIF2AK2 MAIP1 TMEM165 HNRNPH3 ARFGAP3 STT3A CFI PDHA1 GPI ERAP1 CNOT1 RNMT SEC23A SLC12A7 TRIP11 ABI1 FN3KRP ANKHD1 BAX A2M ZC3HC1 EIF2A ACP1 ABHD10 GSK3B GIT1 MMS19 PI4KA PIK3R1 PTER SNX17 UGP2 MSRB2 SAFB GALT CAPN7 DNAJC7 ACOX1 SART1 FBP1 ATPAF1 RNPS1 PGRMC1 TOMM40 COQ5 DCPH1 DARS2 GSR ZCCHC8 CPVL FDFT1 SETD3 RBP5 CLASP2 ACTR10 PLG ERMP1 DHRS11 ELMO1 SACM1L EIF3K SEC13 SELENBP1 ATP6V1H CRELD2 C11orf58 DBT FHIT UNC45A HAL ABCB11 MYBBP1A LAMTOR2 PTPA SUCLG2 LYPLAL1 RNF213 EEFSEC VPS45 EVL PPP1R7 MACROD1 PFDN5 CTNNB1 CYP4A11 SFXN4 PCK2 OGA CRADD EEPD1 BABAM1 SNW1 PDS5A LDHA NDUFS1 CTNNBL1 EML2 TXNL1 THOP1 RAB1A RAP1GDS1 TUBB RNPEP GTF3C4 ALCAM RPN2 EFEMP1 SSRP1 NUP107 FRK SCYL1 SEC16A PSMA6 SRP68 PLEC BKGD CUL5 CCT2 AP3M1 LYN MAP3K20 MLXIPL RALGAPA2 COQ3 SPTBN2 SLC67A1 DLAT RPL17 DUT NTPCR ARSL DHCR7 EGFR SNX1 DCAF1 ACSS3 C8A DDX6 ARHGEF10L TTC38 GUSB EIF6 ODR4 MPP1 HDDC2 MCCC2 GTF2B HDHD5 TOR1AIP1 SEL1L C5 WASHC3 PIP4K2C SEC24B VAPA ATP6V0D1 MYOF PPP1R12A NIT1 CAB39 GXYLT1 SLC33A1 MYH14 ERC1 PLCG1 BCAS3 HUWE1 SEPSECS MRPL15 PPP6R3 STIP1 KIF1B ZW10 ECI2 NCKAP1 PITPNA TES KHSRP FARP2 PSMD1 ACAA1 SLC38A10 PPP4R3A DBNL ADH1B YWHAE APOO PFN1 DNM1L C17orf75 PTPN6 LRP1 FOXRED1 BTD ATG4B CPSF2 LMF2 TJP2 PREP CYFIP1 ESYT2 FH TAPBP CCDC93 DPF2 ITSN1 LARP1 EIF3L AGRN PDLIM2 ARAF TMEM135 TARS2 EPHX1 SRP72 PDCD5 DNAJC13 ALDH9A1 SHMT2 PPIH PLAA STAT1 CNN3 FAF1 MTMR10 RNASET2 THUMPD1 RPA2 ACADVL UBA2 CNOT12 GIT2 AGO2 EXOSC3 PSMB6 IDH3B NFKB1 COL6A3 ANXA4 SPTAN1 ENOPH1 USP4 RAB18 WBP2 ATAD1 SLC4A1 TMEM126A NEDD4 RABL3 PHGDH NUP93 DNPH1 SUN2 UPF2 FUBP3 SHC1 TRIP10 ASAH1 GLOD4 PCOLCE WRNIP1 ECPAS CCT3 TJP1 LONP2 CDHR5 ADSS1 MST1 SCARB2 PPM1A FCSK CAST HECTD3 FUBP1 NR3C1 RDX ADA PTPN23 CRAT SPTB NFKB2 HNRNPAB ADI1 RAN EFTUD2 TXNRD2 AK2 DSP SEC31A FAM91A1 KCMF1 HSPG2 ENO1 MAP2K3 PFKL DBI ARMC10 CAVIN1 RPS29 PRG4 PFDN4 COL12A1 PSMD9 CHTOP RPS6KA3 FBXO3 SSR1 METTL13 SEC24D SON PRKAR1A SPTA1 CASP3 NCBP1 GLRX3 RBM47 ATG3 EXOC6 NAGK CAMK1 DDX3X PICALM CNN2 DPP7 CYB5A ATPAF2 FCHO2 HADHB CHP1 PSMC5 OXSM COPE FECH NEK9 VARS1 ATP2B2 ACAD9 LYPLA2 CHCHD3 PIGT DDB2 RAB13 FN1 U2AF2 SCRN2 STAT3 SNRNP70 BIRC6 RAD23B TM9SF4 DPYS HNRNPD PSAT1 AHCYL1 API5 SF3B1 ALDH3A2 TBL2 CNPY2 DIABLO FMO3 GCC2 COMMD10 F9 EHHADH INTS1 AKT2 CORO1C HNRNPH1 SNRPD2 AKAP9 SNRPD1 HNRNPA2B1 UGT2B7 AHCY PCBP2 KARS1 KPNA1 ACADS CHDH RRBP1 SEH1L AKR1D1 PDLIM1 PSME2 HSD3B7 UPB1 OGT CPSF7 SLC39A11 MX1 NME3 UBE2K VPS41 ENTPD1 MCM3 MON1B NEK7 DCN RPS3 MYO1B CAPZA1 SDHA MPRIP UBE3A GLS RPS19 DIS3L2 CAP2 ARSB HOOK1 PAWR GCDH HSPBP1 SNX2 NUP50 PRCC SUGT1 PREB HAGH NCSTN CLASP1 CTH METAP2 FAF2 BTF3 ATP5F1A NDUFS2 NAXD CAV1 PMPCA USP9X CBR1 ERI3 COPZ1 TARS1 RPL13 ABCA8 GMFG FNDC3B REPS2 PPP2R5A PTPN1 KLC4 CFH HARS2 TCEA1 RIMOC1 PTGES3 POLR2E EXOSC4 PSMC3 SH3BGRL PDCL3 PEX11G OTUD7B PAFAH1B3 TIMM8A NUP155 SLC37A4 NAE1 DLST ITGB5 PSMA5 CHORDC1 RHOT2 SH3GL1 RBP1 RASA1 UBA3 LMO7 NECTIN2 ZPR1 DLD CLIP1 SIRT2 ACO2 PSMF1 BRI3BP VPS29 ACOX2 TATDN1 BACC1 LMCD1 SRPRA AK4 RTN4 NHEJ1 CTSB FDPS ABCF3 RPS10 ARHGEF7 FBXO22 COMMD4 PIP4K2A ARPC1A GIPC2 CLINT1 EIF4A3 GOLGA3 UGGT1 TRMT1L SNAP23 OXSR1 NRP1 LONP1 ANKFY1 PRMT1 TRMT2A EPS15 LUC7L3 KRAS PIK3C3 ACACA HEBP2 CLMN ATXN2L SNRPG NDRG1 SCRN1 GSTO1 CA2 WDR82 CUL3 HSD17B11 RBBP4 CNOT10 VWA8 SORBS1 LZIC DNPEP SNX12 ANXA5 TNPO1 CAPG TFRC VAC14 SERPINC1 CYP27A1 UBA5 RPL10A FXR1 IDE NUP54 HACD3 CYP4F3 FBLN1 SRPK2 TRMT112 HNRNPM PGM3 TM9SF1 ATP5MF NAP1L1 SRP54 VAMP8 SPTLC2 NAXE PSMC4 PHB2 SKIC2 OTULIN RRP12 SARDH ILK SUGCT DRG2 HSD17B10 MON2 CYP7B1 BET1L HIP1R TPM1 DPYSL3 NUDC MCCC1 CLCC1 A1CF CTNNA1 THRAP3 ABLIM1 EEF1E1 VPS26C HNRNPC SERPINF1 NECAP2 THEM6 BROX RTN3 MDH1 IDH3A CDH1 SYNGR2 MTA2 OCIAD1 PTGR1 HYPK PSMG1 RSU1 ATXN10 CDK5RAP3 CFHR2 KIAA1217 RUFY1 MIOS NHERF2 HKDC1 CLEC3B POLDIP2 PEX1 MSR1 ANXA2 TWF1 MRI1 PITPNB ARL2 METAP1 PPWD1 SMAP2 LARP4 DCUN1D1 RAB5B PGD PPM1F TXN HSD17B4 SRRM2 CALCOCO2 ARMC8 LGALS8 PRMT5 INF2 LAMA5 HTATIP2 RPS3A HMGCL CTTN COG4 MCEE GGH PELP1 SH3GLB1 PPP1R21 DENND4C GTPBP10 PAICS GFM1 ARHGAP1 EIF3I PPP6R2 TIMCC EFHD2 GCAT RABEPK ARG1 SMU1 NHP2 EPB41L2 TNXB MYO18A TMX2 NDUFB9 PRPSAP2 CUL2 ADAR HEATR3 WDR5 NPEPPS LRBA GNAI2 PFAS ACTN1 IARS1 PPIE ALAD HGD SNX6 VPS35L PBDC1 ARHGEF12 MAPRE3 ALDH1L1 AKR7A2 REEP6 EHD3 DAP3 KPNB1 MTX1 PEPD WTAP CDKN2AIP LSM14A HSDL2 ADK RNF14 USP47 CALU MRE11 ITSN2 SAMHD1 CDK5 OSTF1 ABCA6 ACACB WDR1 CES2 EMD RBM14 PRKCSH TMEM214 MTARC2 IDH3G NME1 TUBGCP3 ECH1 SFPQ VPS16 HDGF FLOT1 ACP6 ME1 FAM114A2 LTA4H
Column: 41467_2023_41558_MOESM19_ESM.xlsx-Figure_3f-HCC-label_free
Caption: Source Data

Paper: PMC10509223 (part 1 of 2)
